Paper: PMC3668276
Source: Rummagene, which extracts columns of genes from supplementary tables. Genes are given as human symbols even where the study used another organism, and not in the table's order.

Column: 30051_Im_DataSheet1.XLSX-SupplementaryTable1-Unnamed_2
Caption: etoposide IC50 and gene expression traits; those genes meeting p < 0.05 (see Table **S1**)  Top gene expression-trait correlations  Click here for additional data file
Genes (1357): ABCA6 ABCA7 ABHD8 ACAT2 ACHE ACLY ACOT7 ACOX1 ACTA2 ACTN4 ACTR1A ACTR3B ACTR5 ACY1 ACYP1 ADA ADAM8 ADAMTS12 ADARB2 ADCK1 ADCY1 ADGRB2 ADISSP AGAP1 AGMAT AGPAT1 AGPAT3 AGTRAP AHCTF1 AHCYL2 AHDC1 AHI1 AHR AHRR AICDA AIF1 AIG1 AK3 AKAP1 AKAP8 AKIP1 AKIRIN1 AKT1S1 ALAS1 ALDH16A1 ALDH5A1 ALDH6A1 ALG2 ALKBH5 ALPK1 AMIGO3 AMPD3 ANG ANKRD36B ANKRD50 ANO5 ANXA4 ANXA6 AP1B1 AP1S1 AP2A1 AP2B1 AP3M2 AP5M1 APOBEC3C APOBEC3D APOBEC3F APOBEC3G APOM ARF3 ARFGAP1 ARHGAP11A ARHGAP11B ARHGAP35 ARHGAP6 ARHGEF12 ARHGEF2 ARHGEF7 ARL2 ARL6IP1 ARL6IP5 ARMCX2 ARMCX3 ARMH3 ARNT ARRDC3 ARSB ASCC3 ATF5 ATF7 ATG3 ATOSB ATP1A1 ATP2A2 ATP5F1C ATP6AP2 ATP6V0D1 ATP6V1A ATP6V1F ATXN1 ATXN10 B4GALT2 B4GALT6 BARX1 BAX BAZ2B BBS1 BCAR1 BCKDHA BCKDHB BCL2L1 BCL2L10 BCL2L11 BCL2L13 BCL3 BCL9L BCORL1 BCR BHLHA15 BICD1 BIK BIRC2 BIRC3 BKGD BLOC1S2 BLOC1S6 BMP8A BMP8B BMPR2 BPNT2 BRD2 BRD3 BRD9 BSPRY BST2 BTN3A1 BTRC C10orf88 C11orf68 C16orf54 C1RL C1orf162 C1orf56 C4A C4B CA5B CACNA1D CACNA1E CACNB4 CACNG8 CALM1 CALM2 CALM3 CALML4 CAPN1 CAPN15 CAPN2 CAPNS1 CARHSP1 CAVIN3 CBLN3 CBX4 CBX7 CCDC174 CCDC6 CCDC78 CCDC88C CCL22 CCL5 CCND1 CCND2 CCNJL CCNP CCR7 CD109 CD19 CD200 CD226 CD302 CD320 CD44 CD59 CD68 CD72 CD74 CD80 CD82 CD9 CDC14A CDC42EP4 CDC50A CDK18 CDK2AP1 CDKN1A CDKN2D CDV3 CEBPG CELSR2 CEP68 CEPT1 CERCAM CFP CHCHD3 CHD3 CHDH CHFR CHMP2A CHMP5 CHPF CHTOP CIITA CKB CLIC4 CLIP3 CLIP4 CLN6 CLPTM1L CLSTN3 CMBL CMKLR1 CMTM3 CMTR1 CNFN CNIH2 CNKSR3 CNOT6L CNR1 CNR2 CNTNAP1 CNTROB COG4 COL18A1 COMMD1 COMTD1 COPS7A COPS9 COQ9 CORO1C COTL1 CPEB3 CPLANE1 CPSF2 CPT2 CR2 CRACR2A CRAT CREBL2 CROT CRYL1 CSF3 CSNK1G1 CSRNP2 CST3 CSTB CSTPP1 CTNND1 CTNS CTSW CTTN CTTNBP2NL CUEDC2 CXCL10 CXXC1 CXXC4 CYB561 CYB561A3 CYB5B CYB5R1 CYBRD1 CYP1B1 CYP7B1 CYSTM1 DAG1 DAZAP1 DBN1 DCAF6 DCAKD DCBLD1 DCTN2 DCUN1D2 DCUN1D3 DDB2 DDR1 DDR2 DDRGK1 DDX39A DDX51 DENND5A DEPP1 DERL3 DGAT2 DGKA DHTKD1 DHX33 DHX8 DIDO1 DIP2B DKC1 DLGAP4 DLK1 DMKN DMPK DMXL2 DNAJB5 DNAJB6 DNAJB9 DNAJC16 DNAJC3 DNMT3A DOCK8 DOK4 DPAGT1 DPCD DPH7 DRAM1 DRAM2 DSE DUSP16 DYNC1H1 DYRK1B DZIP3 E2F2 EBI3 ECH1 EDA2R EDARADD EDEM2 EIF2AK3 EIF3B EIF4A1 ELAC1 ELF1 ELL3 ELMO2 ELP5 EMID1 ENAM ENC1 ENO1 ENPP4 ENTPD4 EPS8L2 ERAS ERG28 ERI2 ERLEC1 ERN1 ESAM ETS1 ETV5 ETV6 EVI2A EVI2B F11R FABP3 FAM120C FAM135A FAM168A FAM234A FAM3A FAM50A FAM53B FAM81A FAS FBF1 FBL FBN1 FBXO16 FBXO22 FBXO44 FBXO6 FBXO7 FBXW7 FCER2 FDXR FGF11 FGGY FHIP2B FHL3 FKBP11 FLI1 FLOT1 FLVCR2 FMNL1 FMNL3 FOSL1 FOXP1 FRMD8 FSCN1 FSD1L FTH1 FTL FTO FXYD5 FXYD6 G6PC3 G6PD GABARAP GABBR1 GADD45A GAL3ST4 GALNT18 GALNT6 GAMT GAS7 GATA3 GATD1 GBE1 GBP2 GBP4 GBP5 GBP7 GCH1 GDAP1 GDE1 GDF15 GDI1 GEMIN4 GGT7 GIGYF1 GK GK3 GLMP GLS2 GLYR1 GMEB1 GMEB2 GMNN GMPPA GMPPB GNA15 GNG5 GNG5B GNG7 GNL3 GNPTAB GOT2 GPKOW GPR107 GPR132 GPR25 GPR84 GPRIN1 GPT2 GPX4 GRAMD1A GRHPR GRIK4 GRINA GRN GSDME GSKIP GSN GTF3A GTPBP2 GUCY1A1 H1-0 H1-10 H1-2 H2AC12 H2AC25 H2BC15 H2BC26 H3C1 H3C10 H3C11 H3C12 H3C2 H3C3 H3C4 H3C6 H3C7 H3C8 H4C1 H4C11 H4C12 H4C13 H4C14 H4C15 H4C16 H4C2 H4C3 H4C4 H4C5 H4C6 H4C8 H4C9 H6PD HAAO HABP4 HACL2 HAPLN3 HCCS HECA HECTD3 HERC3 HES1 HEXIM2 HGSNAT HLA-DMA HLA-DMB HLA-DOA HLA-DOB HLA-DPA1 HLA-DPB1 HLA-DQA1 HLA-DQA2 HLA-DRA HM13 HMG20A HMGB2 HNRNPD HNRNPR HOMER3 HOMEZ HPDL HPS5 HS3ST1 HSDL2 HSP90B1 HSPA13 HSPA4L HSPA5 HSPG2 HTT HUWE1 ICAM1 ICAM3 IER3 IER3IP1 IER5 IFI27L1 IFI30 IFIT2 IFT22 IFT38 IFT43 IGF2BP1 IGF2R IGFBP4 IGSF3 IKBKE IL12B IL16 IL17RB IL1R1 IL1R2 IL21R IL23A IL27RA IL2RA IL40 IL4R ILF3 ILKAP ILRUN IMP3 IMPA1 IMPDH1 INCENP INKA2 INPP1 INSL3 INTS3 INTS6 INTS9 INVS IPO13 IQCB1 IQCJ IQSEC3 IRAK1 IRAK3 IRF5 ISG20 ISM2 ITGA1 ITGA5 ITGAM ITGB8 ITPKB ITPKC ITPR2 JADE2 JAK3 JAKMIP1 JRKL KCNC1 KCND2 KCNK6 KCNMB1 KCNN1 KCNN4 KCTD10 KCTD11 KCTD7 KDM1A KDM3B KEL KIAA1217 KIF1C KIF21A KIF22 KIFBP KLF12 KLF3 KLHL17 KLHL21 KLHL3 KLHL5 KLK1 KMT2A L3MBTL2 LACTB LACTB2 LAD1 LAMA5 LAMB3 LAMP3 LAPTM5 LAS1L LAT LATS2 LCK LCORL LCP1 LEFTY1 LIG4 LILRB1 LILRB4 LIMD1 LIPA LIPG LIPH LITAF LIX1L LMAN1 LMNB1 LMO3 LMO4 LMO7 LNPEP LONP1 LONRF1 LRP6 LRRC45 LRRC59 LRRC61 LSM14B LST1 LTA LTK LUZP1 LXN LY75 LYRM1 LYSMD2 MAB21L3 MACIR MAFK MAGEF1 MAL MAML2 MAN2B1 MANF MAP1LC3B MAP2K4 MAP3K12 MAP3K8 MAP4K1 MAPK1 MAPK11 MAPKAP1 MAPRE2 MARCKSL1 MAST4 MAZ MBD1 MBD5 MBD6 MCOLN2 MCTS2 MDFIC MDM4 MED11 MED14 MEGF8 MEI1 MELTF MERTK MGAT3 MGLL MGST2 MIA MIF4GD MINPP1 MIXL1 MKI67 MKRN1 MLF2 MLLT11 MMD MMP7 MOV10 MOXD1 MR1 MREG MRPL38 MRPL45 MRPS11 MRPS16 MRPS34 MRTFB MST1R MTAP MTCH2 MTFR1 MTG1 MTHFR MTMR10 MTMR4 MVP MYBBP1A MYC MYD88 MYDGF MYH10 MYO1C MYO9A MZT2B NADK2 NADSYN1 NAE1 NAGK NANS NAXE NCF2 NCF4 NCKAP1 NCKAP1L NCKAP5L NDFIP2 NDUFB5 NDUFS2 NDUFS8 NECAP2 NEDD1 NEDD9 NEK9 NFKBIZ NFXL1 NGLY1 NHERF1 NHLRC1 NICN1 NID1 NIPSNAP1 NIT1 NKIRAS2 NLRP1 NLRX1 NME4 NMT1 NMT2 NOL4L NOP56 NOP58 NOTCH1 NPAT NPEPPS NPHP4 NPLOC4 NR2F2 NRSN2 NSD2 NSMCE1 NT5DC2 NTMT1 NUB1 NUCB2 NUDT4 NUDT4B NUP93 NXPH3 OCRL OGDH OGFOD1 ORAI2 ORAI3 OXA1L OXCT2 OXER1 OXR1 OXSR1 OXTR P2RX7 PABPC4 PACSIN2 PAFAH2 PANK1 PAPLN PAQR8 PARD6G PARP9 PARVG PBX4 PCED1A PCNX1 PCNX2 PCYOX1L PCYT1A PDCD6 PDE4B PDP1 PDPK1 PEA15 PEF1 PELO PEMT PEPD PERP PFKFB2 PGAP1 PGLYRP4 PGRMC2 PHF6 PHGDH PHLDA3 PHYH PI4KB PIEZO1 PIF1 PIGV PIGX PIK3CD PIK3R1 PIK3R2 PIKFYVE PIM1 PIP5K1C PKMYT1 PLA1A PLAGL1 PLAUR PLCB2 PLCD1 PLCG1 PLD2 PLD3 PLEKHG6 PLEKHM2 PLGRKT PLK3 PLLP PLP2 PLPP3 PLPP5 PLSCR3 PLXNB1 PNPLA2 PNPLA6 PNPO POLD4 POLE3 POLR2K PON2 POR PORCN PPARGC1B PPFIBP1 PPIB PPIF PPIP5K1 PPM1D PPP1R10 PPP1R15B PPP1R3E PPRC1 PRDX4 PRKCZ PRKD3 PRKX PRMT6 PRPF19 PRPS2 PRR13 PRR14L PRRC1 PSEN2 PSMB9 PSMD2 PSTPIP2 PTBP2 PTGIR PTGR1 PTK2 PTMA PTPDC1 PTPN23 PTPN9 PTRH1 PTTG1IP PURA PUS1 PXMP2 QRSL1 RAB11A RAB1A RAB26 RAB38 RAB4B RAB5B RAB6A RAB6C RAB9A RABGEF1 RABGGTA RAC1 RAD51C RAD51D RALGAPA1 RALGAPA2 RAPGEF1 RASL10A RASSF1 RASSF4 RBCK1 RBM15 RBM39 RBMXL2 RCBTB1 RCC1 RCE1 RCOR1 REEP3 RESF1 RETREG3 RFC3 RFFL RFTN1 RFX1 RFX5 RGS12 RGS14 RGS16 RHBDD2 RHOBTB3 RHOC RHOF RMND5B RNASE4 RNASEH2B RNF113A RNF121 RNF13 RNF138 RNF139 RNF14 RNF32 RNPS1 RORA RPN1 RPS21 RPS6KA1 RPSA RPUSD3 RRAGD RRM2 RRM2B RSBN1 RSL24D1 RSPRY1 RTCB RTKN RTL8A RTL8B RUNX1 RWDD2B S100A10 S1PR1 SALL2 SAMD4A SARAF SARM1 SASH3 SCAP SCARF1 SCCPDH SCHIP1 SCRIB SCRN1 SDC4 SDF2L1 SDSL SEC24D SEC61A1 SEC61G SEC63 SELENOS SEMA7A SERINC4 SERPINB10 SESN1 SESN2 SF1 SF3A2 SFN SFT2D1 SFXN4 SGTB SH2B3 SH2D3A SH3BGRL SH3RF1 SH3TC1 SHC1 SHMT1 SIAE SIAH1 SIAH2 SIGLEC10 SIK2 SIRAL1 SIRPA SKA1 SLAIN1 SLAMF1 SLC10A5 SLC10A7 SLC12A8 SLC15A2 SLC16A13 SLC16A3 SLC17A5 SLC17A9 SLC19A1 SLC1A5 SLC23A1 SLC25A11 SLC25A28 SLC25A29 SLC25A37 SLC25A42 SLC25A44 SLC27A5 SLC2A8 SLC30A4 SLC33A1 SLC35A4 SLC35B1 SLC35D4 SLC37A3 SLC38A5 SLC38A7 SLC41A1 SLC43A1 SLC49A4 SLC52A2 SLC66A1 SLC6A4 SLC6A9 SLC7A1 SLC7A5 SLC7A6 SLC8A3 SLC9A1 SLC9A7 SMARCA4 SMG9 SMIM14 SMPD4 SND1 SNN SNRPB SNX11 SNX15 SNX2 SNX24 SOCS1 SOCS2 SOCS3 SOCS4 SORL1 SOS2 SOX9 SPAG1 SPG7 SPIB SPINT1 SPINT2 SPNS1 SPOCK2 SPPL2A SPRED2 SPRYD4 SPTAN1 SREBF1 SRPRB SRR SRRM2 SRSF10 SRSF2 SRSF4 SRSF7 SRXN1 SSTR2 ST6GALNAC4 STAG1 STAG3 STAM2 STAMBP STARD10 STARD13 STAT1 STAT3 STAT5A STAT6 STEAP2 STOM STOML1 STRADA STS STT3A STX17 STX6 SULF2 SUSD1 SUSD6 SYNPO SYS1 SYT11 SYT17 SYVN1 TAAR1 TACC1 TAF10 TAFA3 TAP1 TAP2 TAX1BP3 TBC1D10A TBC1D22B TC2N TCFL5 TCN2 TCP11L1 TCP11L2 TCTA TCTN1 TDRD7 TECPR2 TENT4A TESC TESPA1 TFAP4 TFDP2 TFR2 TGM5 THOC6 TIAM2 TIE1 TIGAR TIMM44 TIMP1 TIPE2 TKFC TLN1 TM7SF2 TM7SF3 TMCC1 TMCC3 TMED3 TMED5 TMED8 TMEM131L TMEM138 TMEM18 TMEM185A TMEM208 TMEM258 TMEM266 TMEM42 TMEM67 TMEM87B TMEM8B TMEM91 TMOD1 TMOD2 TMX2 TNFAIP1 TNFAIP3 TNFRSF10B TNFRSF1B TNFRSF9 TNFSF12 TNFSF12-TNFSF13 TNFSF13 TNFSF13B TNFSF4 TNIP1 TOM1L2 TOMM22 TOMM40 TOMM40L TP53I13 TP53I3 TPD52 TPP1 TPST1 TRA2A TRABD TRAF1 TRAF3IP2 TRAFD1 TRAM1 TRAPPC1 TRAPPC14 TRAPPC6B TRIAP1 TRIB1 TRIM22 TRIM34 TRIM44 TRIM47 TRIM6 TRIM6-TRIM34 TRIP10 TRIP13 TRPV6 TSEN54 TSHZ1 TSPAN14 TSPAN3 TSPAN31 TSPAN33 TSPO TSPYL4 TTC28 TTC39C TTLL1 TTYH3 TUBA1A TUBA1B TUBB2A TUBB2B TUBB6 TUBG1 TUG1 TVP23B TYK2 TYMP UBA2 UBD UBE2D2 UBE2J1 UBE2W UBE3B UBL7 UCP2 UEVLD UFL1 UGT8 UHMK1 UNC119 UNC5B UNKL USP11 USP18 USP20 USP28 USP3 USP36 UST UXS1 VAMP5 VASH1 VCAN VIPAS39 VSIR VWCE WDFY2 WDR13 WDR47 WDR59 WDR5B WDR74 WDR77 WDR90 WDR91 WFDC2 WFS1 WSB2 WWOX XAF1 XAGE3 XPC XPO6 XPOT XPR1 XYLB YARS1 YBX3 ZAP70 ZAR1 ZBTB34 ZBTB39 ZBTB4 ZBTB46 ZBTB7A ZDHHC16 ZDHHC2 ZER1 ZFAND2A ZFAND3 ZFHX2 ZFP3 ZFP36L1 ZFP90 ZFYVE1 ZFYVE26 ZFYVE9 ZMAT3 ZMYM3 ZNF132 ZNF148 ZNF175 ZNF260 ZNF276 ZNF318 ZNF334 ZNF358 ZNF385A ZNF395 ZNF397 ZNF426 ZNF429 ZNF549 ZNF606 ZNF620 ZNF639 ZNF672 ZNF688 ZNF761 ZNF765 ZNF786 ZNF79 ZNF790 ZNF793 ZNF81 ZNF813 ZNF821 ZNF827 ZNFX1 ZNRF1 ZSCAN30 ZSWIM8 ZYG11A
